Gene lists read by software from the paper's tables and supplementary files (Rummagene). Names were converted to human gene symbols, whatever the organism studied; row order is not kept.

Genes (800): PPARGC1A, FAM76B, COL13A1, C2CD4C, HPCA, CCL7, PSME4, FAM20C, ACER2, CCND1, FXN, GSTZ1, CDC6, FGF5, SUZ12, ATP11B, PSMD13, GGTA1, KMT2E, ORM2, EDN3, DEFB114, DZIP3, NAAA, C2CD3, C2CD5, RPS4X, ECI2, GJA5, BNIP3, TBK1, SLC10A2, KYAT1, WSB1, NCOA2, KCNA1, KHSRP, ITGA2B, RBSN, NMU, CDKN2D, CSTF2, NDUFAF2, PQBP1, MAD2L2, CEP85, BMP6, TOP2A, MT3, SFRP5, BLZF1, ITK, CCR5, GSTO1, MGMT, MTNR1A, ASIC3, LRRN4, STX3, SUPT6H, ERCC2, ACSM1, GGH, BMPR1A, GAL3ST1, NQO1, COL3A1, SDF2, GALNT16, NPTN, PTPRC, TIMM9, ODAD1, HS3ST1, GRM7, OR9Q1, SLC37A4, NDEL1, CENPF, CYP27B1, COA6, GABPA, LEF1, SLC17A8, DHRS3, ADD2, PRSS1, DNMT1, THNSL2, STIL, SELENOS, TFAP4, PAWR, GRIN2A, RTP5, TRPM4, JPH1, SMAD5, SLC9A5, BMPR2, DCDC2, OR6J1, LHX9, DRGX, ENTPD5, P2RX7, CTSL, ACTN4, ADCY5, RAB5A, GNG5, MARCKS, CD164, ARF3, TRPV4, CATSPER3, CCNB2, GFPT1, KLB, CTC1, CDK4, FGF4, NEK7, LNPEP, KCTD12, SPATA19, CALM2, TAF11, ASPH, SIAH2, HLA-E, SYT6, SLITRK4, FANCL, PHOX2B, EOMES, FAS, NDUFA9, DUSP7, BAG5, PTGDR2, HSF4, DEDD, MALT1, KCND1, NTRK3, OR5M3, SLIT3, CNTN2, SPTLC2, CSNK1E, PACSIN2, CEACAM1, ZNF763, NT5DC2, AURKC, CDKN1A, MDM2, DTNBP1, GNAQ, PSMD9, TRMT2A, SYCP2, SERPINB6, ARF6, FKBP4, DEFA5, ITGB1BP1, NOLC1, AREG, PRKCD, SLC25A13, CCL3L1, DMTN, PAFAH2, SLC25A26, CAMK2A, TSKU, GFPT2, AGAP2, SLC25A17, ATP1B1, P4HB, RAB35, RYK, BBS4, IGF2BP3, NUP133, MIEN1, NCOR1, VAX1, P2RY1, TPH1, PIKFYVE, NTN3, SH2D1B, UBE2H, TFR2, TICRR, HTR2B, RDX, XCL1, HIF3A, USP6, TXNIP, AQP1, KIT, ETS1, ARL6IP4, ABCA2, PLA2G6, EGFR, DOCK5, CLIC4, RPS3, CALU, SAA1, GYS2, KATNB1, EYA4, RXRB, CAV1, MYCT1, OPRD1, PSMD11, GTF2H5, LCN1, FURIN, CD3E, KEAP1, IL6, PLG, CCL26, SYT1, PHF21B, BPIFB1, GHRHR, LDOC1, SALL1, H3C10, PSIP1, IRF1, CDKN1C, TBC1D10C, KLHL17, MZT1, ACE2, EXD1, ORAI1, FOXO3, SHC1, INPP5K, FOXD1, DNAAF4, ASNS, RAF1, SERINC1, CUL4A, DNAJC13, ALOX15, HEY2, KAT2B, E2F1, MT2A, ZC3HAV1, PEX13, SV2B, SYTL1, APBB1, BCHE, KAT5, AR, TRMT10C, CCL8, PLB1, DGKD, CDK9, FBXW7, KDM1A, FGF9, PRKAB2, HMX2, PTPRK, UFL1, SOCS4, LIPI, OCRL, FRZB, PSME1, ANAPC16, GDF5, MRPS10, KLF11, CEP57, ANK3, HOMER1, KIF2A, SOX13, HPGD, THOC1, MRPL39, ESR1, FHL2, ISL1, TMEM165, PKDREJ, NTN1, TMED4, NKD1, CABP4, GSK3B, PSRC1, CCKAR, WDFY3, PRKAG2, STK25, FBH1, BCAN, LIF, CPEB1, TYRO3, RUVBL2, SFXN5, DNAH9, PDIA3, PRDX4, ATIC, CLDN12, MUL1, DLL3, POU4F2, UGT1A8, MTOR, ATG4C, EGF, DVL1, NOS1, E2F7, AKAP13, TCF7, UGT1A3, TEFM, HAVCR2, NUDT4, EXOSC8, PRLR, ZNF425, CRH, PAX5, KLK8, PRODH, GPIHBP1, URI1, KIF4A, NEURL1, ADPRH, CRHR1, HAL, KHDRBS1, ANXA1, RPL19, CC2D1A, B3GALT6, CD1E, OR52N4, PCDHGB2, RASGRF2, KDM5C, TPI1, SYN1, ALOX12, WNT7A, VEGFA, OR52N1, SLC6A19, SOCS3, ARHGEF26, DSG2, SART3, HEPACAM, LUC7L, ATXN3, MMP9, HMGCS2, BTG4, SHANK2, SOD1, TRIM25, UBL4A, TBX5, BUD23, DICER1, RPL22, IFNA6, ATG3, B3GLCT, CYP2D6, IL33R, FGF10, SERPINA5, SLC16A7, MDFIC, OR5D13, IFNB1, ULK1, MRPL57, SNTB2, HDAC3, SLC39A7, ACHE, THOC6, LATS2, MAPKAPK3, WNT9B, RPS6, MAOB, GRB2, BAX, SLC22A17, AXL, SFTPD, BBS2, KLHL12, ASPDH, RASAL3, ARHGEF1, SNX4, RUVBL1, CXCL10, KCNIP4, PGLYRP3, RPL39, PSMC1, TBC1D4, SULF2, ICE1, STAT3, TGFA, SMARCA1, SPIRE1, AARS2, PIF1, ACD, TULP3, IL10RA, POU2F2, RAB13, GDF7, RXFP2, SPTBN4, LMOD1, HBA2, APOBEC2, CD27, ADCY6, LTF, PIK3CG, IKBKB, PALLD, HLA-DRB4, KCNA10, HOXD8, TIMM8B, SORBS1, RPS12, PRM1, MST1R, PBRM1, PTPRM, ARRDC3, STARD13, CHRNA7, CMPK2, CDK11B, DOC2B, C1QTNF3, STAG1, CST5, UGT2B4, TGFB1, LDLRAD4, CALR, ADIPOQ, KBTBD12, SUV39H2, F13B, OR5L1, CTPS1, STIM1, PEX6, CSPG4, HCAR2, RPS9, GPC3, SF3A3, RPL24, PLK1, HOXC11, SFPQ, CCT7, SREBF1, LRRTM1, IL2RA, TRIM27, FBXW8, DISP3, CENPH, KCTD10, TIAM1, NCK2, RERGL, GIPC1, RPS15, NRXN2, H4C11, ARHGEF2, SIX6, NLGN2, SEMA3A, NODAL, HAUS2, WWTR1, TNNI1, CD8A, SOCS2, DENND1B, PCM1, CAMK1D, STK24, TBCE, SLC17A7, ARHGAP35, ZDHHC5, CASP3, KIF18A, BRSK1, KIRREL1, ITGA8, MAP1S, TAP2, CHFR, PHF23, WASF1, VPS36, MYL12B, EIF2B2, TAP1, HSPA1B, SLC44A4, SKI, PPP1R12A, BTK, BATF, MAPK1, KRTAP19-2, YIPF5, POLR1A, PLEK, HAMP, FMR1, ARHGDIA, GOLGA2, AVPR1A, PIK3CB, PIK3CA, MED30, RICTOR, PLPP1, ESRRB, MAP3K14, CRTC3, SEC24B, TALDO1, KCNC4, ASXL1, CYBA, TNF, BAD, H3C7, NECTIN2, CHMP7, DAPK2, KIAA1549L, SULT1A3, TOM1L1, SACS, TLR4, MYO5A, CYB5D2, ALOX12B, SH3BGR, EPN2, KMT5B, EYA2, HIF1A, ZBTB1, SLC48A1, MMP13, NKX2-1, KIDINS220, POMZP3, ASIC2, UQCRC1, HIPK1, CLTA, ING2, UBR1, FOXE1, SLC23A2, SYT7, ZGLP1, HCRTR1, INSL3, APOE, HES1, HOXA6, JAG1, NDUFV1, LRRC17, CDO1, RPS6KA4, CCL11, NFATC2, CD3D, TNIP1, HSPA1A, ILK, PTEN, CCR4, TNFSF9, RRAD, SOS1, PAM16, MTIF2, TTLL4, TNFRSF9, PADI3, INO80, PNOC, CORO1A, CTHRC1, EPHA5, TMEM101, OIP5, INS, ABCC9, CXCL8, CDS2, ECE2, ACTB, H4C2, PHF2, TLR3, RPL3L, LEP, PKD1L3, MRPS28, SYT16, ABAT, DHRS9, SGMS2, PRPF6, SLC4A10, AGO4, LRRK1, SPSB4, GPR65, SCLT1, STOML2, ITGB1, CREB1, SRRM1, PRKDC, DYSF, GABBR2, KIAA0319, KMT2C, IL2, ERBB2, XPA, LYPD5, SIRT1, BMP7, ANXA5, COL26A1, GABRB2, UBE2E3, MAP3K11, NUP160, NSMF, GBE1, SENP1, PTPRN, FIG4, SLN, ATP1B2, CEACAM6, NPEPPS, RPL7A, TBCK, FCER1A, TMEM39A, ELF4, TCF4, ZDHHC20, NEDD4, HAUS4, DKK4, NME8, CPAP, CAPN1, STARD9, OPA1, BEND3, SPTAN1, SPR, UBE2G2, ATP2B3, BRCA2, HLA-B, SURF4, ANAPC15, PRKAR2B, IL24, PRKN, UNC5B, RDH14, RNF31, LPAR1, TREX2, GABRA2, DNMT3A, ATP6V0E1, SEMA7A, ZNF217, CER1, FADD, ODF2L, NLRP3, TGFB2, UGT1A6, FRS2, EEF2K, CFL2, STING1, TP73, EPHB3, TRMT1L, EMP2, FCER1G, PIWIL1, TBC1D20, APP, CSRNP3, YWHAZ, PPARG, FLVCR1, RPS24, AKAP6, PATJ, BMP4, LCTL, PKP4, RPN2, MACROH2A2, CCNB1, PAFAH1B1, ALDH2, SIX4, GPLD1, SMURF1, CTDP1, HMGB1, KCNV2, COX7A2, ACTA1, ARG1, PPP3CC, GCH1, MUC2, CIAPIN1, SLC35A2, TIMP3, EXOSC10, HTRA2, ZNF736, CRKL, SACM1L, GRIN1, DUSP12, CHIA, BCL2L11, TCF3, CCN1, PLK5, SRP54, LIAS, GJB2, HP1BP3, DLC1
Column: pone.0200003.s006.txt--Unnamed_194

Genes (819): RAB1A, TSPYL2, ABCA13, ANGPT2, IL7R, TRAF6, MSH2, MYADM, APTX, CENPV, SFRP2, TPP1, NUDT15, GRK4, OSTN, LIN7B, SAA1, FEN1, APCDD1, GSK3A, TNFRSF9, NSMCE2, DNA2, GH1, RAB21, SEMA6C, EPHA7, TCIRG1, SYT5, ANK1, CREB1, FRMD7, YIPF1, COPB1, RANBP3, SLC6A19, ETNK2, PSMB11, PSMA5, GREM1, EGLN1, VIP, SCAMP1, TK1, GOLGA8B, IFT20, CHMP1A, RUBCN, CDS1, PCMTD1, ARHGAP32, GRM3, PLK1, ULBP3, CRHBP, TMEM106B, DHX37, MYF5, RSPH1, XRN2, VPS41, MTMR4, BIRC5, HMBOX1, PTPN11, ASCC1, SGCD, DYSF, NFKBIA, FDFT1, MME, PIK3R3, DNAH7, GUCY2F, CHERP, SPTLC2, SLC6A14, DTD2, FZD5, KCNJ10, FYN, PRKAR1A, CD27, SAMD12, SPRY2, RAP1A, SRPRA, SLC30A1, PDGFRA, TRIM6, TRIM27, SBDS, DOLK, OBSL1, P2RX1, CSNK2A1, KATNB1, PPP1R1B, CHRNA9, PLD6, DOCK1, PLPP3, GORASP1, GRIP1, ATM, KNL1, INO80, ANKFY1, TRPM8, WNT11, AMIGO2, UBE2L6, MTERF3, GMEB1, APOA4, ADAR, SERPINA11, FBP1, MBIP, ABL1, SLC7A8, RPL27, TGFBR3, RBPJ, PPARG, RAB11A, SERPINB9, GATA6, ARHGEF11, CYP17A1, NPFF, ERGIC2, PPP1CC, CDC7, WFS1, SHISA9, GPR37, ITGB2, AKAP9, SLC25A4, IRS1, EZR, CD247, ATP6V0D1, TEAD1, APBA2, THRA, PRKACG, ACSM2A, NUP58, HAP1, ANGPTL3, BTG2, CTR9, OR6J1, MERTK, SSH1, LARGE1, JAK2, EIF3G, PPIE, BLM, PARK7, SYT1, ATAD1, DBF4B, ENDOV, TTYH1, NMB, TEX14, ATP6V1D, PNPLA7, ALOX5, COL4A1, PLA2G3, CNIH3, GLRA3, GRB7, WEE1, KAT2B, MYL12A, PCSK7, SLC25A45, CAMK2D, NLE1, LYN, BCL2, APOE, HMGN3, H3-3A, RGN, DISC1, CUL1, CLN8, CD74, CD3E, NSMF, PSMD6, PSMB4, TMED10, E2F7, FANCF, OR5P2, TAC4, GAS1, NABP2, PROC, RBCK1, SIRT4, F2R, TRIM14, CCDC22, IFNA10, IQGAP3, FGF2, MAPK7, GIPC1, LRRK2, PELI1, CIRSR, SFTPD, LRRC4C, GRM8, PRDM1, TAF7L, FUT7, RASL11B, ABCG1, ANO6, SAMD8, NR5A1, NTRK2, TCF12, DDX3X, SEH1L, PRMT5, ERBB4, RGS6, TNFSF14, AVPI1, DKC1, KIF13B, RBM4, CFAP74, TMEM100, F8, SCN9A, FOLR1, NDUFA2, XPC, OCA2, CACNA2D3, METTL23, PSMD1, RGS12, CACNA1I, WDPCP, KIF2B, TXNDC8, ADRB3, FGA, OXTR, EDEM2, TTF1, CHRNE, SPACA1, HMGA2, CRTC1, EPOR, FXR1, CXCL10, RPS29, HMGB1, KRCC1, SV2A, UCN, TAS2R20, LCE6A, BAIAP2L1, APC, TAF3, SLC24A4, SHH, AMIGO3, TMEM176A, DYNLT3, ARID4A, CPEB3, MSX1, MMD2, KCNJ2, FPGT, ATP6V0D2, WASF2, AVPR2, BIRC2, PLEKHA2, SEC23B, RNF220, PSMD13, AXL, EML2, SCAF8, FGF4, CHUK, TKT, ICAM4, EDEM1, SPATA22, GPD2, FAU, GCLC, CD109, CPT1B, LARP1B, SPAG9, GJD2, PRKD2, B2M, SLC26A5, LRRC19, CDC123, FASN, DERL2, TENM4, NR4A1, GLI2, SCG5, NRIP1, ERI2, CREB3L3, PSMB10, AKR1B15, UBE2D3, STS, KLHL1, SMC5, PINK1, ARPC3, RPL34, BMP2, SERINC3, MPV17, SLC5A7, PSMB3, ZW10, NME6, PKD1, INS, UBE2H, RNF6, SRSF5, FBLN1, PIGK, CSF1R, WNT5A, NOXO1, ERN1, CR1, ELANE, GBP5, LILRB2, NLRP1, NDUFAF1, RTEL1, RAD21L1, P2RY13, CANX, KLHL31, RANGRF, ANKRD27, WIPI2, ZPR1, GPC5, CACNG6, SOD2, DIAPH1, BMP7, TRPV4, CCR2, CCND1, AGFG1, MCL1, CSNK1G3, DUSP16, BCL11B, HPSE, SEMA6D, EGR3, BBC3, PILRB, AIF1, IFNA16, PAK2, PLCB4, RPP30, TBK1, C1QTNF12, LGI1, AMOT, SYTL1, KIF23, TRIM38, CNOT3, PVALB, SRC, ANAPC16, COX4I2, HS2ST1, RBX1, UGT2A1, DCSTAMP, ARHGAP1, ACVR2B, CDK5RAP2, TWIST1, FUZ, SHTN1, CHMP1B, GDA, SLC35B2, DUSP26, CCDC126, ICOSLG, FURIN, CALM3, HES5, PYGM, CSF1, YWHAH, OR5M8, GSDMC, PIGB, PRKDC, CCDC77, HCLS1, IGF1, ACOX3, MAPK1, ANKRD50, PSMD14, VANGL2, TNPO1, NEBL, BCL2L1, HAS2, SCIN, DNMT3B, SEMA5A, PRLHR, NIP7, PYCARD, SELP, MZT2A, NARS2, RTCB, ARHGEF12, MTMR6, OR1D2, RRP8, OR52N5, NLGN1, CNKSR3, STX11, ACVR2A, MTOR, ACSM1, NDEL1, NUP210, SIRT2, CFL2, CBFA2T3, PKD1L1, VAMP3, TRPS1, NGFR, UQCC3, STAT3, KBTBD11, SEZ6, MMP12, PRKCB, JHY, UROS, DOT1L, MMP16, IL16, ESR2, MYH8, DNAJA3, CEP290, CTLA4, TMF1, H2AC15, PIK3CD, CFTR, TACC1, APAF1, MRPS27, TFDP2, PDPN, TMPRSS6, CDK5, RUVBL2, PSMC5, SEMA4C, SLC25A12, GPRC5B, CTNNB1, PTPN22, SLC7A1, MYO7A, ATP1A2, CYBRD1, SSR3, WNT4, OR4X1, SH3BP4, IL13, ARAP3, TNFRSF10C, NUMA1, DZIP1, ESRRB, UBE2S, RAB40AL, CHRNB3, SIRT7, BRCA2, PHAX, OR8U3, ECI1, SF1, ANAPC10, LSM3, DMRTC2, FARP1, SCAI, GTF2H2, ZCWPW2, CXCR4, POU4F1, RING1, FN1, ITPR1, WWTR1, FNTB, S100A8, ADM, TSPO, FLG, PPP1CA, GATA2, EPHA3, KLHL42, IFT57, AGTPBP1, TRIM54, PLEC, H3C11, CLDN16, NPAT, SP100, WDR77, NXPH2, DYNC1I1, COX5B, AP3S2, ALDH7A1, ELAVL1, NSMCE4A, TAF1, CDC26, PSMB6, ARL2, VDAC2, C5, DPT, TIAM1, MTCL1, HTR1B, CLU, NOL6, TAC1, MBD2, NLRP12, HAPLN3, TNK1, MRPL50, CAPRIN1, NEDD4, CALCRL, IL23R, CLCN3, NHERF2, CCNA2, ODAD2, OR8D1, HEPACAM2, RASD1, FMR1NB, SDK1, ACTR3C, WNT7A, QTRT2, MEN1, CMPK2, SMARCC1, FGD5, SSTR5, AQP1, OR1L8, PGAM2, SOX4, PPM1N, AASDHPPT, RIPK1, MAP3K13, RHCG, PSMB2, SLPI, NFASC, RPL37, PSMD12, GPR55, CLIC5, DMC1, BIRC7, TAF6, TAOK1, CAPZA3, KISS1, HLA-DPA1, SEMA5B, ARHGEF28, SSBP3, ITGB1, GSTM3, GLS2, H4C16, IFNL3, ATP1B3, SLC22A4, GAL, TESK1, SLC25A11, BLOC1S6, S100A4, ALCAM, CDK1, CDK5R2, DLX5, CACNA2D2, BRK1, SLIT2, CCL24, IRAK4, TFAP4, SCN11A, EPHA2, C1QB, CCR7, SRF, HSP90AB1, RYR2, ELK1, PIK3IP1, TXN, PCDHB13, MYF6, CALCA, JAM3, AHCY, FGFR2, RPS14, CYP2U1, CDH13, XBP1, GLYATL3, PPARD, RCC2, OMP, B3GNT5, OGN, SPTB, HIPK2, RPL19, RBMXL1, RANBP2, TBC1D21, PIGG, RPS25, PTK2B, GABRA4, RPS4Y1, POLR2D, RPS27, OR5AP2, EGLN3, SSC4D, VAMP2, MSX2, POLA1, AHR, SHMT1, AP3B1, NLGN2, GRIK1, SLC4A11, HLA-DOB, RHNO1, HSP90B1, RAD50, OTC, IL20, PDCD10, OR7A17, GFAP, VGF, CLEC6A, ZNF207, MMP13, CORO1A, ANAPC2, RAMP2, MBD1, GCM1, TRPM7, SORBS1, IRF7, SLC22A3, SRCIN1, PNN, KYNU, CXCL3, LGI3, S100A14, KCNA1, TAOK3, PPFIA2, DAB1, F12, PAX2, GRHL3, KCNH1, PLCG2, ALDH1A2, ZGPAT, GUCY1A2, MPZ, RPL15, SST, URI1, ACAT1, FCHO1, RUVBL1, CCN6, LMX1A, ITPR2, FGF7, RIC1, POLA2, MKS1, MYO9B, MUC4, KRTAP3-1, GNG3, UGT2B17, DHPS, ATP7A, CNOT1, DHCR24, SLC13A4, IL1B, MINK1, N4BP2L2, ERCC2, MPPE1, LCP1, NHERF1, INPP5K, MYH13, KRT14, DBNL, BAX, ERCC3, OR5D18, AGTR1, HBA2, HAX1, GNAI3, MTPAP, DGUOK, CHMP4C, SLC9A6, SLC25A33, PLEKHF1, ARHGEF18, TMOD3, CXCL13, HOXD3, TGFB2, COPG1, SLC10A1, TSC1, PRKRA, ELMOD1, SKIL, RAPGEF3, PIM1, TGFB1, HRG, ROPN1L, PATE4, TMEM64, LAT, COQ4, CS, MAP2K4
Column: pone.0200003.s006.txt--Unnamed_195

Genes (800): SLC6A3, CUL5, AGTR2, SEMA3A, IL10, PSMG1, PDSS2, ST6GALNAC3, MED31, ANK2, UCN, PRKAA2, ZRSR2, MTIF3, MEF2C, PML, SLC43A2, ATP2C2, LRP6, AVPR1A, RAB17, ITPR3, LMTK2, DLX5, PRSS12, PIK3CG, FUOM, SLC11A2, DSP, CENPA, PMS1, PDK1, VEGFB, GLUL, CCL25, WNT7B, BRCA1, CD28, PLPPR2, CAMK4, CHSY1, ARHGDIB, PHACTR4, OXT, APOBEC1, DNAAF1, AKR1C1, APC, XPA, DDHD2, EVPLL, FPGS, CLCA2, CHAF1B, EMP2, SYT14, PRKCA, OVOL1, DYNC1LI2, SND1, CXCL9, ARHGEF10, MAPKAPK3, FZR1, SLC1A5, SLFN14, GSTM1, ACAP2, EPHB2, CDY2A, TGFBR1, PDGFA, PCM1, CLEC3B, TNP1, PTPN22, DDX51, TET3, MBL2, TMEM163, GORASP1, CD4, BMPR1B, SLCO4A1, ALYREF, CSF1, NR2F2, IL6, NIPBL, GFRA4, OR2M3, PSMD13, CD164, TFRC, SNCA, NF2, SYNJ2, SPTA1, KDM1A, INPP5E, PSMD11, B3GNT7, IL12B, CCL11, CUL3, MCCC2, XRCC3, BICD1, TLR9, ZNF280B, POLD1, TLR3, SYT1, KCNB1, TTN, ARPC4, SMDT1, APOBEC3C, NLRP12, BMP4, NOS1, JUN, CCL16, JAZF1, GUSB, OR9Q2, N4BP3, AHSG, APOA4, TNFSF11, TGFBR2, KRTAP19-2, TIMMDC1, DRD2, AURKC, MECP2, PPP1R13B, PNPT1, GAS6, CAPN2, GSTO1, ARID1A, MRGPRX2, WNT1, PLXDC1, NREP, GLRA3, H3-3B, PAK2, INSM1, CCL5, SSX2IP, COQ9, MRPS30, PIBF1, MAPK1, CDC42EP2, TUBGCP2, RPS6KA1, SCARA5, KCNJ11, CLEC9A, NR5A2, RPS5, STAG3, BCAT1, MUC5AC, CCK, DACT3, RPS26, COL11A1, H4C6, MAPKAPK5, PSME2, MED10, SMYD5, EZR, RORB, CHMP7, FMR1, UBE2C, MAP2K5, SFRP1, GTF3C3, TELO2, AP2M1, CAPN3, GJC2, PRKAR2B, PIK3CA, CLOCK, DDRGK1, ADCYAP1, ASIP, SEMG2, INS, PAPPA2, HDAC4, SCN11A, FRMD7, PRKCQ, LRP4, KCNK5, SLC31A1, PLA2G2D, CTTN, SP3, VN1R1, CCT2, DVL1, RERE, CHEK1, BID, KCNIP2, DHRS1, VIL1, CHRNB4, TAF9B, MRI1, BCL3, CARD9, CYLC2, NRP1, PDE3B, CCL8, ZNF335, HRC, EIF2B2, NKIRAS1, CANX, ACSL5, SPTBN1, UBR5, NOS2, RELA, AGT, ITPR1, FXYD2, HELLS, SLC27A2, RAB5A, ZP3, CEBPA, HCN4, ITGAX, CASP8, PRKAA1, STK3, H4C3, FOXF1, CENPI, ZBTB1, FBP1, OXA1L, LRIG1, SDK1, KIF4A, TNF, DAXX, IFNA14, ATP7B, DLL1, TFE3, NUP35, ST14, CXCL10, CCDC88A, SCGN, IL2RG, MEIS2, GRIA4, ESRRG, GPD1L, ELK1, MFNG, HLA-DRB5, TPI1, IRX2, EPHA3, REL, PEMT, UNK, HSPA1L, RAB30, KNG1, DIS3L, APOH, SCP2, MMP20, CHRNA10, RPS6KB1, GNB2, SHARPIN, ZFYVE16, DVL2, MYLK, ST3GAL6, FLNA, SERPINB3, POLR2K, NBN, SHANK2, CLC, HJURP, ZPBP2, SLC17A5, HRG, PAH, LEF1, C2CD4B, NSMF, SLC12A1, CHST1, TBX6, ZAP70, OR5AS1, UPF1, SCN4B, PTEN, HECTD1, HAVCR2, SLC35G1, AGPAT1, BAK1, AEBP2, PERP, ASB1, OR52N2, ACSL3, TIAM1, ANKRD2, PICK1, H3C7, IL3RA, HASPIN, SLC37A4, IRAK3, ACSL6, STAT3, CTDNEP1, NUP62CL, ABCC4, MAPK14, CCND1, TUBB, SLC30A2, SLC25A32, EPHA7, CALHM1, GGACT, CFP, RARA, NDUFA7, PATL2, HSP90AB1, SLC25A21, CX3CL1, RBBP6, CRHR2, GDF11, IRF6, RPS27A, GLP1R, PKP2, LATS1, LPIN2, ANAPC7, PDE1A, FABP5, RCL1, SYNJ1, ETV2, CEP41, PYDC1, SLC26A5, FSHR, CRP, PDE4B, ASCL1, GSK3A, PHLPP1, ERRFI1, KIF13A, ZNF536, SNAP25, CFDP1, LRRC8A, NANS, NDUFV2, OR51B5, PTGDR2, NONO, CPS1, RAB3A, RP1, NR2E1, BLK, CLPX, NOTCH3, PSMA4, TAOK2, GJA1, CEMIP, MANBA, DMRT1, NR1H4, IL1B, RHOD, AIMP1, DGKD, KRTAP16-1, ADAMTS18, STIL, CAPRIN1, SH3RF2, COA6, BARX2, H2AC18, OSBPL6, ITGB3, SRF, ISG20L2, ATG7, F5, PIGK, ATF5, ANKFY1, LTK, HNRNPK, OXCT1, PLN, OGG1, NOX5, TRIM69, LMOD1, ALB, PDGFB, STS, WNT7A, CNDP2, RAB8B, HCN3, CLIP1, CPNE3, P2RY14, IP6K3, PPP1CB, FLT4, SUCLG2, NKAP, FEM1A, OSMR, P2RX7, CUX2, CEBPZ, DYNC1LI1, STAT5B, AMIGO2, ZNF681, NR4A3, VAPB, PIRT, TBP, EEPD1, TMEM17, PSEN2, PIMREG, AMD1, RGS14, NPAT, LRRK2, LRRC8C, IFNA1, EXT1, ANKRD1, JPH3, POLR2F, FZD10, GOLGA3, FLT3LG, TUBD1, AMPH, POLR2I, IRF7, PNN, ATP6V1H, CARMIL1, CD59, EPC2, IL18BP, SERPINB4, TLR1, CYBA, TICAM1, CTSV, ABRAXAS1, ABCA9, THRAP3, DRD4, NME1, KBTBD8, STXBP2, ALX4, POMC, ROS1, PIK3IP1, EZH1, RAMP2, UBA52, RAB8A, PSMD4, KCNC3, CYP26A1, RORA, ATP5PF, PCSK6, CALM3, JAM3, SPHK1, IL17RA, GADD45G, RRBP1, VEGFA, UBE2L3, DCLK2, PPAT, KCNE1, RGS22, OTOG, AURKA, VPS33A, SMAD7, TBC1D30, TYMP, SPRY4, CALR, DHX38, EPB41L5, PRKAR1B, SVIP, DROSHA, ZSWIM3, SNX8, RPL28, CHRNA4, INPP1, TRPV1, SHC2, FSCN3, RGN, PRMT7, RBM8A, THBD, HIP1, DNAAF11, SLC16A7, SRSF6, SKAP2, AP3M2, PHKB, DEFB119, ITSN1, SNW1, CCL2, PCLAF, SLC22A4, GSN, KCNK16, ADNP, PSMB5, BSCL2, CDKN1C, CRB2, FGA, GUCA1C, SLC6A1, SCNN1G, UBC, LY96, MARK2, ITPR2, LRRN2, MYO1A, SNF8, FAIM, MAPRE1, PRKACA, SIRT2, CNMD, PLAAT3, IFNA10, SLC44A1, SLC4A4, POLR3B, ACSM3, HSP90B1, EFNA5, ATP8A2, HLA-DQA1, IL17A, SPON2, LCK, RPL10, NIPSNAP2, NUP54, LPAR1, LGR4, RGS2, BRIP1, ACHE, BCL2L1, OPRK1, ARID1B, ATF3, RAF1, FRY, MSH2, TAX1BP3, OAT, BRSK1, OOEP, ASB16, HSPA1A, MMP28, GNG8, E2F2, MYL4, ANXA3, XPC, SPTBN5, MYH1, OR2B3, MT3, TRAF5, EDA, KCNC2, GATD1, NDE1, ADAM12, BCL11A, CAMK2G, ACSBG2, AKAP1, LEP, GP1BA, SYNE2, PAF1, SEH1L, NR3C1, DAB2, NPPC, KPNB1, PPP2R1A, RPP38, FGF18, ZFP69B, MECOM, ALS2, WEE2, FARSB, CNR2, DBT, CACNB4, TRAP1, RALB, RAN, OR9K2, SOCS7, CNR1, TH, RSPH1, MYH15, TBC1D10A, CLN3, MUSK, CCNG1, SERINC5, LEMD2, GFPT1, CDC25B, OR5AR1, CCR6, ARHGEF16, MDFIC, SLC2A4, RPL3, VAMP3, IGF1, ADM2, TBC1D20, PPIC, RAC2, SPRTN, A2M, PIP5KL1, FUZ, LLPH, BIRC2, GABRQ, CDC20, TTBK2, EPB42, P2RY6, OTUB1, FEZ1, ZP2, PPP3CA, JAK3, TMEM79, GALNT10, SGTA, CACNG7, WASL, SDCBP, GADD45A, RAD17, RPS4X, PLIN3, NUP42, RPS6, E2F4, SRSF1, CDK9, TLR7, RELB, MAPK8IP2, ARHGEF18, NOD2, TNXB, FGF23, ABRAXAS2, H2BC26, AP4E1, SH3GLB1, BAX, PTPA, RPL34, SLC9C2, CHTOP, NXNL2, PSMC2, RPGR, CSF3, SERPINA2, TTYH2, RAB33B, SEMA6D, NXF2B, TTLL4, SLC30A8, MAPKAPK2, NKX2-5, KL, HIF1A, EDN1, GRM6, ZBTB16, WDR19, ACE2, ATP4B, SMAD3, ASMT, CIB1, BAIAP3, ZNF365, GAS2L3, MMP1, ZNF703, TOR1A, NUDT16, PDIA5, DUSP1, MRPL32, DGKE, CD27, EDNRA, VAV1, CELF3, CYP27B1, SULF2, TPPP3, PRSS53, SNAPC1, BUB3, UBE3A, IRF5, LBR, VPS8, APOC1, GABARAPL1, EDNRB, OGN, VDR, CARD11, PABPC1, PIK3C3, MBD3, PRKAB2, MYH8, OBSCN
Column: pone.0200003.s006.txt--Unnamed_196

Genes (789): TCIRG1, RNASEH2C, AGER, GNAT1, HVCN1, WIPF1, RYR1, CASQ2, DAPK3, CCK, DBP, GPR75, PRKN, MELK, CDK7, LEP, VANGL2, SPINK14, CLN5, NUP188, PTPN2, SLC17A5, BRAF, PIK3CB, MTMR2, ARL1, SMPD4, SLC12A1, LAMB1, EFNA1, HRNR, IL1A, PDS5A, KRT8, IDUA, GDF15, CDC42EP4, PSMD13, LMCD1, MGAT1, GRIN2C, HTR2A, MYO18A, PLD2, HDAC6, POLR2A, XRCC4, SKI, PCF11, WNT8B, POR, TERT, PAQR3, XYLB, ZBTB16, CYP27B1, HMGN5, SLC12A2, LRG1, NCBP1, RNASEL, RDX, IL17C, SNW1, ATP7A, PLK3, ASB4, ACSBG2, CADPS, BBS9, RREB1, NIPSNAP2, NLRC4, ST6GAL2, GP1BA, SPAG17, PLPPR5, ATP9A, SNTB2, RND1, RHEB, HTATSF1, TMEM67, ANGPTL3, COLEC11, CXCL11, MDFI, SCNN1G, KLHL9, BEST2, GDF7, BBC3, SORT1, RPE65, SLC38A7, SYNGR3, DNASE1, HERC5, UNC13D, FGFR1, AGTR2, RGN, POU3F3, COPS4, SPAG16, EHD1, CLEC5A, PRELP, CPAP, PAK1, EGF, TRIM6, OR8K5, MALRD1, VPS35, PRPSAP2, ZFP42, GLP1R, MACROH2A2, IFT88, SLC10A1, RRM1, KRTAP3-1, PSAP, GABBR1, F2R, TEX12, CD40, IFNA13, CCNE1, DGKD, ATP5MC2, VAMP8, KIF9, MSTN, ATP5MF, VLDLR, VAMP1, FXR1, PSME3, WNT11, HSPA1L, PRAMEF17, FAR2, H3C2, LRP4, S100A8, NSMCE1, CCAR2, PIBF1, TBC1D32, ANXA6, A2M, HOOK1, CC2D2A, SLC22A16, H1-1, COX5B, SOX6, P2RX7, LRFN1, ID2, UBE2R2, TNFSF8, CARD16, KCNK5, H2AB2, HYAL2, TNC, H2BC11, TNNT1, ALX1, PCDH7, CDK2, HCAR2, SELENOI, SOX10, APOA5, CCKAR, CYFIP1, PHLDA2, STX1A, SRD5A1, GPRC5C, UBE2Q2, NOD2, DGKQ, TRIM10, RPL13, CES3, ELFN1, EID2, HTR1E, TPP1, PLIN5, NDE1, ARF1, GPNMB, CRCP, SGK1, SKP2, NEDD4L, FOXC1, MTMR6, RPS6, SRGAP2, NPM1, YBX1, COL19A1, WT1, HBP1, SHC1, IGFBP1, SCN3A, DLG1, SLC11A2, PPIA, RPL28, EPS8, PACS2, CHRNB2, GNAI1, CLDN7, RAB29, INS, KNSTRN, GSK3A, PRKCQ, GNB3, FLAD1, BBS2, PTDSS1, GPR55, LTBP4, DNAJA3, GM2A, CNOT12, DLL4, AURKC, UBE2L3, TRPM1, B9D2, SEMA5A, MESP1, CITED2, SUSD4, TUBG1, CNOT6L, RGCC, BMF, ESPL1, EP300, FN1, PTGES2, GABRR3, STXBP3, PPIE, APOB, SYTL5, PDPN, H6PD, CDC42, NRG1, P2RX1, COL6A6, PINK1, SLCO2A1, MIXL1, ADRA1A, TBL1XR1, CCL16, DEFB131A, TMEM184B, MT3, JPH3, SYTL4, SPDEF, GFRA2, GAB1, JAM3, TINAG, USP21, ARPC1A, SPTBN5, HHLA2, LHX3, LPO, DOCK7, LDB1, ESR1, HERC2, FZD2, TIMM44, CA2, APOC2, LRRTM1, NLGN4Y, FBXW11, CTHRC1, LRRC55, FBXO4, TMOD1, CD79B, AKAP8L, SERPINB9, PINX1, PSMD3, RYR3, IFT25, ALYREF, SOX17, SSC5D, MMP16, TPR, PGAM5, OPTN, RIOK3, COL8A2, GABRQ, CD79A, APLNR, DISC1, ACTL6A, GPR15LG, DNMT3A, PCDHGC3, DLX5, KIF2C, SNX12, MUL1, GPLD1, COMMD1, BBS1, ATF7IP, MCMBP, PLAT, ARHGAP10, FOXF1, PYGL, THY1, ARHGAP35, PRKDC, OR2D3, SYP, EN1, SLC9A9, SWI5, BAD, CEBPB, AMOT, CTNNA1, DHX29, FAU, TOR1AIP1, CTNS, FDX1, MAP2K4, RAB8B, IPO13, SLC40A1, MECP2, ALG14, CD2, OGDHL, MUC6, PIK3R1, SLC39A12, RGS14, DECR2, TRIM41, MYH6, PSD, GADD45G, SERPINF2, RAB27A, RAB11B, UBE2N, SOX11, CD27, ARL3, ARHGEF19, TTC21B, CACNB2, CES1, DDX19A, TMEM170A, UGT2A1, RPA2, SLC25A34, CIB2, CTNNA3, COPRS, CD28, DEDD2, ACTR3, KDSR, DNAAF1, SS18, APOA4, SCARF1, SLC4A5, GPX1, ACSF3, SLITRK2, COL4A3, IDO2, CD8B, LMAN2L, LCAT, IDE, PDGFB, KCND2, HMBS, GOLGA4, KCNS3, CA11, GNMT, CARMIL1, DDB2, TPX2, MINK1, CLIC1, USP19, OR4C3, KCNE5, COX8A, LURAP1, MSN, DIXDC1, BNIP3L, CCL19, RACK1, TCF7L2, RPL5, KIF13A, CAV2, HSPA8, P4HB, RNF5, WDR55, WNT5B, APRT, TGFBR2, HMBOX1, ADCY2, RNF122, BNIP3, PLG, RHOB, STOX1, MAP7D2, ATXN3, AGTRAP, CXCR4, RAB5C, APBB2, UBE2D3, PSIP1, CDK5, DPY19L2, AANAT, AGAP5, MAP3K1, LPAR1, FUT4, OR8B12, NPY2R, NTRK1, CCL23, ZWINT, TAS2R3, PPP1R14D, GPAM, ZNF703, SNAP25, ACOD1, ACE2, JPH4, AKAP4, POSTN, PEBP1, CD74, EFNB1, PSMB3, ARL6IP5, MAFF, CAMK2B, FOSL1, NEIL2, DMD, ZBP1, BPIFA1, MAP1S, BAG5, FBXW5, FBP1, CGB5, UNC5C, ITGB1, ANXA7, THRSP, ENOSF1, H2AC25, ZNF675, XRCC2, CR1, OR10H1, CDK4, GART, NFATC4, SLC26A11, AHCTF1, PTGER4, SMAD3, BHLHA15, PRR7, ITLN1, EYA1, BMP4, CCR2, HOXA2, ZNF649, TENT4B, CDC23, KAT6B, IL20RB, VRTN, COBL, SMAD4, UBA52, EPGN, NEU1, PSPN, FHOD3, UCHL1, HDAC8, SYNE4, EGFR, HLA-DRA, TMC2, SLC30A7, BTK, KIF5B, ST3GAL4, MYOC, CAPN3, TNFRSF21, HLA-DQA1, MTMR4, PLA2G2E, NCK2, GRK5, NOS2, PRKACG, PRKACA, PTH1R, OS9, ZFYVE1, BIRC2, SC5D, SART1, ITCH, GBA1, EPHB1, HSD3B7, STXBP5, CXADR, TIMP3, PRKCZ, RIMS2, COL6A3, RRAGB, KRTAP5-5, SLC25A27, ITGA8, SFRP1, NOL9, BASP1, TRAPPC10, AP2A1, BRPF3, LRRC19, IZUMO2, SYT2, FOLH1, SFT2D3, CLU, EHD3, EZR, NUDT1, IL7, TLN1, COQ9, JAGN1, ST6GALNAC3, EEA1, STAT1, EIF2S1, TNFRSF10C, LEF1, TDO2, ATP6V0B, RAI1, QSOX1, RNF115, LAMC1, DSTYK, TSKU, PKD1, ASPH, LMTK1, CRYM, THUMPD3, BIRC7, APEX1, ZC3H12A, BIN3, ADPRHL1, DNAH17, DMBT1, LPAR3, SOCS5, PTEN, KRIT1, TERB2, PPP1R8, PYDC1, ALAD, CACNA2D1, DNAH9, SLC30A3, SMARCA4, SLC25A24, RELB, OFD1, AP3M1, MBOAT7, ATP2B2, FGF4, MCUR1, JAK3, ZC3H12D, OR14L1, DLAT, NDUFA13, NGFR, STAMBP, ATP6V1G2, FAM20A, CRHBP, GRIN3A, CREB1, RNF114, THBS1, KERA, HSF2, FUCA1, GLI3, MEN1, NCF2, ATOH1, QPRT, ZNRF3, LIMK1, APC2, OR2L2, ACVR1B, PSMB11, SCUBE2, CCL7, BIN1, OCLN, MEI1, COX7B2, ACTN3, AVPI1, ATP6V1B1, ASS1, LIG4, KLF9, HMOX1, HOXD10, CREB3L3, PKN1, FLRT3, ARNT, SETD1A, DCPH1, NPSR1, TYMS, HLA-A, GNG7, SLC12A4, GCSAM, DHDDS, PIWIL2, ATL1, ERBIN, RPS27, FBXW8, RPL10, WNT1, WDR77, NUDT4, RAF1, ITPK1, UBE2F, INPP5E, SOX2, MARK2, GRIN1, ATP2A1, TGFB2, THG1L, ELOVL3, FGR, TRIM15, KRT10, P2RY2, TAF8, FAR1, RBPJ, PSMD14, GJB6, PTPRA, HES1, PSMB1, DYNLL1, PRKAA1, PPP2R3A, SLC5A10, RAE1, ANGPT1, ACAP3, VHL, RAB3A, C20orf173, CDC25C, EBF2, PIEZO2, LAT, ITPR3, ABCB4, MRPL10, BCL2L1, LTBR, FANCA, FGF8, ROBO2, SLC24A2, OIP5, ANKRD2, RAB11FIP5, LHX1, SLAMF1, FOXL1, CLSPN, CNGA4, CSNK1D, FOLR1, TP63, HRG, UCN2, WASL, SCP2, KIF22, RAC1, CCNB1, PSMA1, SRC, CLN8, STMN1, HR, RIC1, PPBP, AXIN1, EEF2K, PSME1, ETFB, TOX3, STX6, ADCY9, PTK6, KIF19, OR52E6, PSMF1, BTG1, APH1B, SPTBN2
Column: pone.0200003.s006.txt--Unnamed_197

Genes (782): MSH6, IL23A, DDX4, ENO2, SART1, SLC12A2, MEF2D, SORBS3, PSPH, ODF2, ZBTB16, CRHBP, OR8K3, GNA14, APC, SAR1B, PRSS3, ERBB4, CDC42, USF1, SDC1, AGER, CASQ1, TCF21, EYA3, CENPA, TWIST1, FLOT2, PSEN1, MAP9, H2BW2, TRIM35, NTF3, NEDD4, SNX5, BMP4, UBR2, TBC1D14, PITX1, KCNK4, SFPQ, RELA, PSMD9, RNF7, GHRL, CSNK1E, PLP2, SHCBP1, MICAL1, BAX, PNPLA7, OSBPL5, CPLX2, CACNA1S, SULF1, GABRA3, NAPG, JAK2, THOC1, KIF17, PCDH20, KCNJ12, PDZD7, GATA1, ELMOD1, RB1, ANO6, SPHK1, USP11, ZFHX3, DENND1A, BMP7, PEX7, RPS16, GTF2E2, PPT1, RAMAC, STOX1, EFEMP1, CLEC4C, ACLY, BCL2, MAP1A, AAK1, WNK4, TMEM17, MRPS17, ATP1B2, ACAT1, OR10G8, DHCR24, GNRH1, AKAP8, F2RL1, SLC44A1, FOLR1, H3C1, LSM4, OPRD1, DIS3, MUC7, FIG4, TLL1, PLA2G1B, PTGIS, HOXB3, FGF13, CCND3, RPL21, DAXX, DRD4, ACADS, TMEM38A, QSOX1, MAP4K3, GCH1, CCNB1, HSF1, CD36, GNL3, ATP6V1B1, CENPN, SHARPIN, PLPP1, TUBGCP6, NDFIP1, ZFPM1, OPN1LW, OR5T2, ACTN1, DZANK1, SCN7A, WFDC2, CALU, NDUFB7, PLCB1, VAMP3, GALNT10, AVPR2, RPS15A, B2M, SOX9, SPIRE1, RTN4RL1, POLDIP3, PTAFR, CBFA2T2, ONECUT1, UCP2, F3, FGFR1, PIKFYVE, IL2, MAP4K4, PLA2G5, PDSS2, HFE, ROCK2, PPP3CB, ATP1A3, FAM13B, APOBEC3G, CD9, KLK6, MYLK3, WNT3, EFNA1, ATP2A2, ARK2N, CAMK2B, OR5L2, SOX4, ATG14, KCNV1, GADD45B, H3C12, ITSN1, CHCHD6, RSPO3, NPPA, MX2, UBE2V2, CLCNKB, PSMD3, MR1, TNK1, PKP2, NFATC2, NUP133, CHAT, RAB7A, PRDM1, POLR2B, PSMD2, HOXC6, MKKS, ACTR3C, RAP1A, MAD1L1, CLIC5, ERLIN2, TNFAIP3, LDB2, CPSF7, GALR3, PTPRF, IL4, CD3D, SNAI2, SNX14, PTGER4, RASGRP1, HAX1, KCNC1, ANG, UPB1, CCL8, RAC1, GPR37, VEGFB, MYH10, SLC25A16, TSC2, MRE11, MTA1, FOXC1, ELOVL1, DENND6B, MISP, GNAT1, STAT6, PDLIM1, SPRR2B, PAX6, AKAP5, MTMR3, GRIK2, CCL24, IFITM1, AHI1, CCL19, PTPN2, BARHL1, EP300, LEPR, RPL37A, TRIP12, CYP21A2, NR1H3, AIDA, CCR7, SIX2, P2RX7, AKAP6, GRHPR, RHOQ, CAV3, GPC3, CCNO, HOXA5, OR6X1, ERCC3, SLC34A2, TAF1C, SLC30A9, PRKCZ, SYNE2, CACNA1H, SREBF1, ADAM8, SRC, ST6GALNAC3, NEUROD1, KMT2E, MCIDAS, DHFR, GPCPD1, SMAD4, BNIP3, CD207, GZF1, DRD1, CHRNB2, MAP1B, BRINP2, CD109, MBIP, FLT3LG, NQO1, NODAL, CASP8AP2, BBS2, SACM1L, NEFL, DOCK4, GPT2, GGT1, DBNL, SLC22A11, CDKN2D, CXCL5, IGHMBP2, HACE1, OLA1, SLCO3A1, PLXNC1, SLC39A6, RPL27A, ARL6, CRELD1, HPRT1, TBX22, CPEB1, NR2E1, SEMA3A, NTRK1, JAK3, FOXN4, VAX1, PSMC3, NASP, MAP4, LGSN, NRP1, BAZ1A, SYNPO, CHEK2, TUBB2A, PLXNA4, PRTFDC1, C1D, ARPC1A, GPLD1, RHOA, WNT3A, ARHGEF5, C6, ATP6V0E1, HIF1A, NPY, ASH1L, AVPR1A, PTGS1, MYOC, GGT7, SYT3, TRIL, TMPRSS11A, NMT2, G6PC1, KRT19, STARD6, PSMB3, RPS6, OR52E8, TLR3, GLUL, GRIA2, ATAD2B, AGT, UBTFL1, MCM4, OGDH, TXN2, SGK1, CSNK1A1, GNPAT, SRRT, APOBEC3A, TFAP4, CHODL, IL12A, FHL2, SIN3B, ABHD3, TNFSF14, SARNP, F2, CFTR, PEX2, SRPK1, DYRK1A, UBE2G2, SOCS2, ARF6, PSMC6, AK9, KLHL40, CPNE9, EPOR, CTTN, UQCR11, HUWE1, LHB, SLC8A2, RAD9A, CDC7, MAF1, RNF5, RPS7, PRDM16, WNT9A, ADAMTS12, B4GALT2, AHNAK2, ERBB3, HSPA2, EDN1, G3BP1, DNA2, TCF7L2, CCT2, TEX11, RAB29, SUPT20HL2, NRXN1, PSMB1, AKT1, NCS1, CHST1, IQSEC2, BAK1, TSNAX, IFNG, ACVR2A, VAV3, KCND1, IL13RA2, MED1, STX4, GSN, MYL2, PTGS2, POLR2C, RAB31, SLC27A1, HRAS, GYPC, SMYD1, CD63, IL6, ZBTB1, CDC73, MRI1, MRPL20, NDUFC2-KCTD14, GATA5, KLHL3, EPHA5, RP1L1, EIF2AK2, NGDN, MTAP, DDN, PGM2, SLC36A2, TMPRSS5, NETO1, MAPK1, STON2, CTSG, HYAL1, RAB8B, SLC11A1, TP63, DEPTOR, RPL6, IFNA17, SPIRE2, NAALADL1, NEURL1B, MCM2, ASH2L, TNFSF13, GAL, ADRA2C, MTIF2, TCAP, PPIAL4C, GRIN2B, CCL17, GRIP1, INSIG2, BRSK2, CHMP4B, ANXA1, MUC17, ASPM, CHD4, AMN, EIF2AK1, USP47, SPG7, CYP1A2, NDUFA5, DNAJC5, CCN2, FRS2, RARS1, LDLR, IFNA2, PKD2L1, RPL41, ST3GAL2, TNFSF4, RXRA, RPL14, ARHGAP20, MEAF6, HOXA9, MNDA, ZP4, ARHGEF26, TRAF6, TLL2, PSMA3, CRIPTO, RAMP2, NGFR, ECRG4, GATA4, CSK, PIGS, ENPP1, MFSD12, TACSTD2, CHMP3, HOXD8, APOD, CELA3A, SLC32A1, HNRNPR, NMI, P2RX1, SACK1H, PAK2, ENDOG, RICTOR, ETV5, CASP2, WNK3, WDFY3, TANC2, GSK3B, IRAK3, MARK2, SOX30, TUBGCP3, TGFB2, ARHGAP17, TGFB1, AJUBA, CCKBR, LPAR1, SUPT7L, S100A12, SUV39H2, LGALS9, PARK7, GLRA3, CCSAP, CACNG4, LAX1, PDK2, MLST8, SDK2, PSME1, MDFI, ZNF831, RBM38, B4GALT1, DVL1, BNIP3L, WNT5A, PRKCE, MED24, CD4, DCSTAMP, SMAD7, CD83, TRPV2, SOX15, STC2, ALG3, ADAMTS7, S100A6, NUP37, MMD, THTPA, EPAS1, GLRB, BDKRB2, UTS2, SH2B2, CTPS1, CAB39, RNF14, CCL18, TUBGCP4, ARID4B, RGS1, SMARCD3, ABCD3, APOC3, COL5A3, MRPS35, SLC11A2, CHP2, LAMP1, AVP, POLG, NEUROD2, IL23R, NCAM2, MYO19, SPOCK2, RAPGEF1, TSN, IGF1, PIK3R1, ADM, FGF4, CENPF, NPM1, NR1H2, HLA-DPB1, PSME2, DLG1, RGS19, MTR, FGF2, GREM1, KIF2A, AMIGO2, DNAAF2, NOD1, CYFIP1, TCF3, POFUT1, RSAD2, FGF6, BFAR, DAPK3, TARDBP, PIK3CA, RAB8A, NRGN, BCR, MICU1, OAZ1, IL1B, MAP2K5, OTULIN, PTF1A, LRRK2, SLC9A6, ABAT, DCAF13, KANK2, MYO5B, SOD1, RAF1, CPT1A, LIFR, BRD2, HOOK1, TMX1, COL4A2, CLU, TULP3, RAB26, KLHL13, F2R, RFC5, STX5, RPS24, FMOD, FBXO40, TRIM34, NTNG2, STATH, RPS6KB1, P3H1, RAB6B, SLC16A8, IGF2R, KIF15, TXNL4A, ROCK1, RNPS1, FURIN, SPATC1, KLHL24, NUCLEOLIN, MYO6, YEATS4, GFI1B, FLRT2, RPS27A, ARVCF, LMNTD1, MYO7A, SKIL, GXYLT2, CSNK2A2, LIG4, CNOT6L, BIK, ABCG2, LCN2, VAMP5, NOS2, EGF, LRP4, UBE2D4, CTF1, DHX8, PSMA7, HAND2, NRG3, SMC1A, IFNE, ADRB3, DMD, ZNF830, CNN3, HEY2, UBB, KCNA3, NDUFA11, NGF, CEP78, DHX58, SEMA3G, CLIP3, AGRN, TRRAP, ANKS1B, SHH, PLAA, NFE2L2, IRF2, PRG3, FOXL2, CDCA5, CWH43, SOX11, SLC38A3, CCDC141, OR8H1, MAP3K20, PIK3IP1, SHC1, NAMPT, PER1, TARBP2, MTPN, FGG, OR56B2, SDK1, POLR2E, JUND, IFNK, KIF5B, STK11, NOS3, GSPT1, PREB, FKBP8, BIRC5, GRPEL1, VPS37D, CHERP, CTR9, BAG6, VPS33B, ADRM1, ITPR2, RGS14, UGT2B28, MAEA, TAF4
Column: pone.0200003.s006.txt--Unnamed_198

Paper: PMC6049916 (part 65 of 145)
